Paper: PMC8970807
Source: Rummagene, which extracts columns of genes from supplementary tables. Genes are given as human symbols even where the study used another organism, and not in the table's order.

Column: 5210870.f1.docx-0-Primer
Caption: Supplement 1. The process of Macrophage flowchart. Supplement 2. Negative results of correlation between M1/M2% and bone mineral density. Supplement 3. The sequences of all the primers used. Supplement 4. All IF and WB antibodies used in this study  Click here for additional data file
Genes (5): BAX, CYCS, GAPDH, SIRT1, TLR4
